Paper: PMC7198798
Source: Rummagene, which extracts columns of genes from supplementary tables. Genes are given as human symbols even where the study used another organism, and not in the table's order.

Column: Data_Sheet_1.XLSX-Table_S4-Unnamed_1
Caption: 0.09 for intra-assay repeatability. Raw values for cytokine concentration levels (pg/ml) are reported in **Supplementary Table S1**  Click here for additional data file
Genes (11): CXCL8, IFNG, IL17A, IL1A, IL1B, IL2, IL23A, IL4, IL5, IL6, TNF
